Paper: PMC2671130
Source: Rummagene, which extracts columns of genes from supplementary tables. Genes are given as human symbols even where the study used another organism, and not in the table's order.

Column: zdc932.nxml--Unnamed_0
Caption: In age- and sex-adjusted correlations (**Table 3**)  Age- and sex-adjusted Pearson correlation coefficients between log-transformed inflammatory markers and BMI, waist circumference, TAT, VAT, SAT, and A1CCRPICAM-1MCPVCAM-1FibrinogenMMP9PAI-1IL-6
Genes (5): IL6, SERPINE1, MMP9, ICAM1, CRP
